Source: Rummagene, which extracts columns of genes from supplementary tables. Genes are given as human symbols even where the study used another organism, and not in the table's order.

Genes (516): UBE2C, LSM6, SNRPB, PTMA, TXNDC17, PDHA1, MRPL36, ADISSP, RPL7A, MRPL21, HNRNPAB, DCPH1, MIF, CDCA4, PDXK, PYGB, CD320, NDUFS5, NDUFB2, SF3B5, PGK1, TIMM8B, NDUFV2, DCTPP1, TMEM141, UQCRB, MAPKAP1, CDA, DBI, GINS2, CHCHD1, RBX1, TEAD4, RBM8A, SSNA1, RPA3, YWHAB, TUBA1C, NPM1, SNRPC, CIAO2B, SLC37A4, CRIPTO, LDHB, MT1F, REX1BD, WARS1, CYCS, COA4, UQCRQ, UQCR10, ATP5F1B, SNRPE, CDC20, RPS17, TIMM50, APRT, GMNN, NUDT1, MICOS10, MLEC, STOM, NANOG, NEFH, SNRPN, ATP5MC3, MRPS17, SPIC, SERPINB6, CBX1, HSPD1, PHB2, EBPL, DNAJB6, RPL35, SUB1, CENPN, RND2, TCOF1, PSMB2, PDCD5, POLD2, ATP5MC2, MT1H, TUBA1B, VTI1B, NDUFB6, CKS1B, FDPS, H1-1, PARP1, NDUFA6, CRIP1, TRPM4, TOMM22, FBP1, CCT7, SSU72, CTSC, SNU13, SNRPA1, MRPL3, NDUFA8, MRPS23, HNRNPA3, PPIA, AURKAIP1, WDR18, HSP90AB1, NDUFA11, TMSB4X, GLIPR2, RPL26L1, TMEM160, KHDC1L, PSMA7, EIF3E, ISOC2, DEK, DLGAP5, RGCC, MRPL14, NT5DC2, SURF4, PDHB, CENPF, ABRACL, UBE2T, TPX2, RRAD, TOMM6, EIF3K, OSTC, POMP, CALM3, NME2, SERBP1, TBC1D23, CCNA2, DCUN1D5, HSPA8, MIS18A, EBNA1BP2, H3-3A, SIVA1, PRAP1, NIT2, NUDC, DNPH1, TIMM8A, SNF8, PPP1R14B, XRCC6, MTHFD1, FAM162A, NLRP7, TUBB4B, NME1, COX17, HMGB2, NAP1L1, RPSA, UBE2S, ATP5PO, UBA52, PSMB7, IGSF1, PLK1, PSMC4, POP7, NDUFB3, RTRAF, FGF4, PINK1, PPIB, SELENOW, PRDX4, DPPA2, EIF5A, MRPL35, NDUFB10, MRPL4, SSRP1, TUBB, ATP5F1D, ADI1, ACAT2, TARS1, PFN1, MRPL54, ABHD12B, MRPL17, ARLN, ARPC4, SEPHS1, MCM4, OLAH, FDFT1, DNAJC19, SNRPG, ANAPC11, H4C3, ZNF511, NDUFB9, HMGB3, CHCHD2, LYAR, SEC61B, BANF1, CCNB1, HEBP2, SRSF2, DDT, MRPL16, POLR2I, JPT1, CSDE1, COPE, AP2S1, CCDC124, AGTRAP, SNRPD2, PSAT1, CCT4, IGFBP2, FKBP4, SOD1, HSBP1, KHDC3L, UACA, TERF1, RPL36AL, MRTO4, HNRNPA1, TXNL4A, LMAN2, TMEM258, RPS28, ATG3, COX4I1, DLG3, EIF3I, TUBB6, PTGES3, PDCD2, PPA1, ASRGL1, POLR1G, MSH6, APOC1, HAX1, MT1G, TOMM7, STOML2, NDUFA2, CCT5, ARPC3, RPL27, NDUFS6, PHB1, RPL23, MTIF2, GTF3A, HMMR, MRPL11, H2AZ2, PRDX6, TOP2A, TUBB2B, CCDC167, RPL6, COXFA4, DKC1, DPPA4, MT1M, SET, AURKA, MRPL47, GRSF1, NDUFA3, COX8A, CALR, NASP, NDUFA9, PARK7, ARPC1A, MT1E, PRDX2, PGAM1, MRPS16, PDIA6, OAZ1, RPL11, C1QBP, SNRPF, MRPL20, RAD51, PPDPF, RANBP1, HNRNPM, G6PC3, DNAJA2, COX5B, ATP5MG, UQCR11, MRPS24, ATAD3B, DHCR24, TUBB4A, ASH2L, BTF3, CFL1, KIF23, RPL31, MAD2L1, ARPC1B, GDF3, UQCRFS1, NHP2, LAMTOR5, LAS1L, ATP5PF, EGFL7, PIN4, NUCKS1, UQCRH, NEDD8, RPL7, CHCHD3, SDHD, FEN1, TOMM5, SOX2, RABAC1, EIF3F, VDAC3, PAICS, TIMM10, SRSF9, PPIF, COX6B1, MRPL37, HSPE1, LAGE3, HCCS, AK4, HDDC2, MCM5, HNRNPD, STMN1, PRDX1, ATP5MJ, LAPTM4B, ARL2, APELA, DUT, RPL14, MRPL18, PRELID1, ATP5MK, SPCS1, NDUFC2, SEM1, C19orf53, PA2G4, NDUFA7, PDPN, PSMB3, UGP2, PYCR1, TK1, FRAT2, RUVBL1, NDUFB8, TMX4, RPS9, MYBL2, COX6C, LSM7, ANAPC15, MRPL51, HINT1, RPL35A, MYL6, POU5F1, SLC25A3, ERH, NDUFC1, CDK1, SSBP1, TRAPPC2L, FXYD5, TSFM, OAT, LSM5, FUOM, MRPS12, SLC16A10, YWHAQ, BCL2L12, LRRC59, SNRPD1, ATP5F1A, KPNA2, CD81, UTF1, YBX1, BIRC5, UQCRC2, POLR2L, GCSH, H2AZ1, SERPINB9, SRP14, COX7C, DNMT3L, TXN, EMG1, MRPL12, UBL5, TMPO, TIMM13, CHCHD5, LSM3, NDUFAB1, CAPG, RPS26, ATP5ME, PLBD1, CEP15, COX14, RPS27A, PTTG1, CAPZB, DENR, PHF5A, IFITM2, COX7A2, POLR3K, CACYBP, RAN, MT1X, ANP32E, NUCLEOLIN, GADD45GIP1, PSMD8, COPS9, ATP5MC1, NUSAP1, MKI67, SLC25A39, MCM6, PSMB1, CDK2AP1, MDH1, MRPS34, TOMM40, MRS2, SEC61G, RPS6, TCP1, METTL5, TUFM, RFLNB, PSMD12, NANS, BOLA3, CENPA, MRPL41, COX5A, COX7B, TMA7, RPS3, ERP29, NPM3, FOXH1, CHURC1, XRCC5, ATP5F1C, TMSB10, SSB, GRPEL1, TMEM14B, RRM2, NDUFA13, VDAC1, NDUFB7, DTYMK, GNPNAT1, EIF1AX, MDH2, HSP90AA1, RRP7A, EXOSC3, NDUFA1, ATP5MF, MRPS7, DMAC1, SRSF3, DPPA5, HMGB1, UBE2I, TPI1, PRPS1, SRM, PDAP1, SNRNP25, SLIRP, LDHA, PARVB, PSMA2, NDUFA12, UCP2, RBIS, TPM3, CENPW
Column: mmc2.xlsx-Markers_Epiblast-Unnamed_9
Caption: population which we named epi-cluster 0–3. A comparison of the DEGs from this cluster (**Table S1**)  Table S1. Marker genes and overrepresentation analyses results for the scRNA-seq clusters

Genes (947): ALAS1, VAMP3, FAM20A, CRTC3, SNX2, ABCA5, NAV1, EZR, FGF22, IER5, GAB2, STK17B, PPFIBP2, MCUR1, ANPEP, CEPT1, TFF1, NOS2, SLC30A2, CHMP4C, MUC15, SPINT1, DUSP5, WWTR1, DHX58, GRHL2, GAST, CAST, FBXO11, CAPN3, TMEM265, LMNA, SRA1, FLRT3, SMDT1, RAB2A, SUPT4H1, SLC19A2, BRI3, WWC3, CNDP2, MPZL1, H3-3B, YAP1, BCAR3, LRP2, HSD17B11, LRRC61, CYP19A1, LAMB1, GNG5, MYO10, KCNN4, TMPRSS11E, EEA1, HMGN1, FRMD4B, MCFD2, GNG10, ERVFRD-1, GSN, TET3, FUCA2, PSAP, IGSF3, ATP5F1E, RGS3, PDIA3, RDX, SP3, SIRT7, LURAP1L, SEC11A, SEPTIN7, RAB11FIP1, SPON2, TPM4, OLR1, CHD7, PLEKHF1, TINAGL1, LYPD6B, SERPINB6, TFEB, RIMKLB, AHNAK, PHC2, LYPD5, NSD3, YPEL5, NR2F6, METRNL, SNX5, CDKN1A, CRIM1, SH3KBP1, GLDN, PDCD4, PARP14, PHACTR1, CAPN1, NECTIN4, SHTN1, CPSF4, HEXIM1, NBDY, MRGPRX1, GDI2, ULK1, CYB5R1, RBM47, ANG, PLEKHO2, EPCAM, SMS, NRP1, AIF1L, MID1, TENM3, SRM, AOPEP, LMBRD1, ZNRF1, PATJ, CDK2AP2, TREM1, TCF4, EFNA1, ZNF703, BRD4, PFKP, CTTNBP2, CBLB, ATP5PB, VEGFA, PLPP3, TWIST1, TUSC3, ERBIN, ATF7IP2, CSTA, FADS3, FTH1, SIL1, ANKRD39, ACTR2, ZC2HC1C, MRPL40, CADM1, CEBPA, EIF3H, SLC2A3, FERMT2, TGFBR2, ARHGDIA, SLC7A2, MESD, KRT19, RHOBTB3, MYH10, CLMB, ABHD6, CD151, ZNF165, PALLD, ARL4C, WIPF1, BHLHE40, SGPP1, RAB3IL1, MGST3, NET1, ACKR2, GSTK1, ZNRF2, GOLGA7, KAT14, ZNF292, SQSTM1, IFI6, TRPM7, SPSB1, PAPOLA, PHLDA1, UBR5, S100A14, KANK4, MAML3, WFDC2, RARRES1, GRAMD2B, ERV3-1, ZFHX3, SACK1F, SCPEP1, HBP1, SDC4, ENAH, MICALL2, SLC38A6, ABHD11, ADTRP, APLP2, FGD6, VGLL1, CUX1, UBE2B, SLC3A2, LLGL2, TMPRSS4, TEAD3, MAST4, NAALAD2, HDHD3, RANBP10, GRHL3, TCF7L2, KAT5, MXRA8, EPB41L3, EPSTI1, PGM1, TSPAN14, SYNJ2, ERVW-1, HTRA4, KRT8, EFNA4, PTPN21, TRPV2, RPL21, TMEM54, SEMA6A, STARD10, CYRIA, L1TD1, SEPTIN8, C1orf115, SEMA7A, NPC2, NLRP2, IQGAP1, ZNF706, FDX1, STON2, CDC42SE1, PCLAF, DLX5, RAB8B, GABARAP, SLK, YTHDF2, MOB3B, PTTG1IP, LHFPL6, ZNF114, DNMT3B, ATP6V1C2, FUT8, ST6GALNAC1, ABLIM2, PON2, GRHL1, EVA1B, WLS, PLSCR1, FNIP2, COMT, KIFAP3, HAS2, ATOSA, SH3BP5, ASGR1, RFLNA, TDRP, LAMA1, SLCO4A1, EHD1, LYPD3, MANEA, ADAM9, SLC2A1, SMIM10L1, C1QTNF6, LRRC1, CTNND1, CDC42EP4, SP6, FHIP1B, TNFAIP2, MPP1, S1PR2, TIMP3, ANXA1, SVIL, TMSB10, SLC6A19, DYNLRB1, CHD3, WSB1, ALDH7A1, MAP3K8, UBE2E3, ENC1, EFNB2, CAPN2, MAFF, FBXO32, ACTG1, BAG3, SYNE2, CDKN1C, RAB25, RTN4, PLA2G15, GUK1, B3GNT2, LRRFIP1, FARP1, CYP3A5, KIAA1549, PLAAT5, SOWAHA, AP5B1, IGFBP7, CLIP1, RAB32, PLAAT4, P2RY6, UST, ZNF765, FOXK1, PHOSPHO1, PFKFB4, SPATS2L, CCNT2, IL1R1, PHLDB3, VGLL4, CEBPD, SCN8A, FST, COL1A1, CLDN4, ISL1, BMPR2, NUPR1, HPGD, ARHGAP30, CSNK1A1, RHEB, TBCA, HIC2, EIF1, CDH1, MYL12A, FAM89B, OPTN, RAB14, EIF4G1, ARID3A, MPC1, CLEC1A, DLC1, CSRP1, PLXNA2, PIK3R1, AKAP17A, GPR157, GSE1, CTNNB1, SEMA4C, PLOD2, CGA, UBE2J1, LY6G6C, TNIP2, DCAF6, TMEM65, PEAK1, ACADVL, TCEAL9, PPFIBP1, MLLT1, ST8SIA4, TPR, ASXL1, MXD1, MAGI3, ZNF750, GREM2, TFRC, SLC13A4, RRAGC, AIMP2, COX20, FIGNL2, RPL27A, CCKBR, S100A6, GNPDA1, AQP3, ZNF385A, FABP5, TOP1, KPNA1, WNT11, RGL1, SSBP3, FZR1, PGRMC2, FAM110A, LCP1, SH2D4A, FURIN, MARK2, USP3, NAXE, WIPI1, ARHGAP24, RPS20, ZNF503, RHOC, EMP2, TMEM181, RUNX1, FSCN1, LAMP2, ARRDC3, ARHGAP8, ASAP1, CAMK2D, SOCS1, TUT7, ENDOU, RBCK1, CNNM4, BIN2, SIRAL1, SLC40A1, ATP2B1, SH3BGRL3, FAM131A, RNF24, MBNL2, PPP1R18, MRPS15, MTMR10, MBNL3, BTBD10, MSX2, TPT1, TGM1, GGT5, AKAP13, IL36RN, SLC35D2, FOLR1, PABIR3, PIP4K2A, SH2B2, B4GALNT3, S100P, RAB17, MMP2, ITPRIPL2, FOXO6, PRR15, SERINC2, IDH1, BRD2, ANKFN1, OSBPL11, ECHDC2, HCAR2, PXDC1, PPP1CB, NFYA, TAGLN2, CYP11A1, PRTG, RIPOR2, FEZ1, MAP4K4, L3MBTL3, PPY, LAMC1, CDYL, EFHD2, DYNLL2, NRIP1, TMEM247, KSR1, KCNE3, TIMP2, CEBPG, UBE2R2, GRHPR, PID1, UTRN, AMHR2, NFKBIE, CITED2, RHOV, RAP1A, KALRN, RAB11FIP4, CD24, CSF3R, MARCKS, KLF4, MAX, MYL12B, DEFB1, RASSF8, FLOT2, FMNL1, NKAIN4, RNF11, RAPGEF2, EMILIN2, SLC38A1, HAND1, SPTBN1, RORA, CHMP4A, DOC2B, ACO1, P4HB, SMAD7, RALGAPA2, ERVV-1, DLG5, NUP50, FAM43A, GPRC5A, VAPA, LRIG3, EIF4G2, NUAK2, LHFPL2, ARPC5, CES1, BMP7, RAB31, RAB5C, HAP1, ABCG2, BTG1, CCNG2, KRT23, TMEM52B, COMMD7, REV3L, COBLL1, SLC22A11, DNAJC15, PARVA, HSD17B1, LGALS16, GATA3, GREB1L, SH3BP4, CD164, MED12L, LYN, DEPDC5, YWHAZ, TPM1, EEF1D, COLEC12, SLC7A8, ASAP2, FOXI3, ABTB2, GPC1, CD63, ID2, NICOL1, CD55, NABP1, SDC1, PWWP2B, TMEM154, ITGB1, SERPINE1, BTG2, ERVV-2, FAM107B, OVOL1, TBX3, PTP4A2, HERPUD1, MAGED1, TGFBR3, FIP1L1, FAM89A, CDC42EP1, BCORL1, RAMP1, MFSD12, FAM184A, TLE3, S100A11, SMIM13, ITM2B, CAMK2N1, TNFAIP8, LMX1B, TSPAN15, HSPG2, EIF2B2, KRT7, CSAD, FAM177A1, DYSF, IRX4, TMEM40, SLC25A37, VASP, KLF6, KRAS, HSPB8, EGLN3, FGF18, DNASE1L3, TSC22D2, PPIB, ODC1, IGSF10, RNASE1, PKIB, RFK, CAP1, NAV2, PTPRF, DOK4, CTSH, CALD1, SLC1A3, JUND, GNAI3, PABPC1, ZNF91, SRD5A3, GSTA4, GATA6, AXIN2, CPM, NUCB2, TEAD1, SULT2A1, NDFIP1, AMDHD2, PLEKHG3, LAMP1, TGFB1, RAC1, AP2S1, CA5B, PKP2, ADGRL3, AGAP3, GLRX, CTSL, PRKCH, NENF, OS9, SKAP2, RHOBTB1, RNASEK, BIN1, ECI2, GSTP1, TET2, NIBAN2, USP15, TSC22D1, NCOA3, ANP32B, ADAMTS1, SELENOP, MVP, NKD2, DAXX, WASF2, NID1, NPTX1, PGF, RHOU, PTN, TINCR, RYBP, SOCS3, BCL2L2, DRAM2, IL6ST, RGL2, RASAL2, IFRD1, DLGAP4, ATP6V0C, CRYBG2, MXRA7, PLIN2, SPATA13, COMMD8, CD99, INAVA, VCPKMT, PGCKA1, ARHGAP29, ETFA, TYRO3, ZFP36L1, CLDN7, SERPINB9, TFPI, SLC12A3, MTMR7, HNRNPR, EIF2AK1, PRR5, SLC7A4, DOCK4, DGKD, PPFIA1, TACC1, GAPDH, BATF, IGF2BP1, UBE2F, GATA2, COL6A1, C1orf21, CLTA, RPS14, PLAAT3, SIAH2, CCNI, BAIAP2L1, MFSD2A, CDX2, SEPTIN6, REEP1, SLC25A6, SLC9A6, SLC4A2, CLIC3, BASP1, TCAIM, EHD4, RGS16, SHMT1, GNA12, CDX1, SFXN1, CTSZ, STRA6, TIPARP, AVPI1, TYMP, PRRC2C, GADD45A, CREB3L2, TLE1, GLUL, ARF6, RTL8C, CTSV, TBC1D1, OST4, IGFBP3, PICALM, MTUS1, SEPTIN9, HNRNPF, ADM, TXNIP, PIK3C2A, NOTUM, MSI2, MACROH2A1, MTARC2, RAB11A, MIDN, UBALD2, FOSL2, ANXA3, STS, ATP6V0D2, ORMDL2, ARPC2, RALBP1, MYLIP, PGC, DUOXA1, MAP7D1, CORO1B, FRMD4A, XAGE2, SESN2, CST3, PLD3, DSC2, DHRS7, TNFAIP3, JUP, HACD2, KLF3, CDC42, TP73, CCNE1, KLF10, YY1AP1, PALM2AKAP2, DAB2, PTBP3, KHDRBS1, S100A10, TMEM51, PHKG2, ADGRG1, PMEL, GNB1, NEDD4L, GCM1, GSK3B, PPM1B, PRKRA, ZCCHC8, SNX9, KHDRBS3, BZW2, GABRE, SMG6, CALM2, NCCRP1, PLPP1, FHL2, CAPN6, FTL, AFDN, NUFIP2, KIAA1217, GNB4, FGFR1, SCD, MYOF, PURA, PDGFRA, SPPL2A, CSRNP2, STX3, MGST2, GADD45G, WNT6, FYB1, FRRS1, CITED4, OSBPL9, HSD11B2, IGDCC3, STK40, CCDC71L, CLMP, TPPP3, USP18, ANO1, HAPLN1, LATS2, SMAGP, AMOT, NRP2, FBLN1, PALM, LDHB, CHMP2A, PTK7, AAK1, NPB, ZNF697, GIP, S100A16, ECHS1, PTOV1, ERRFI1, AFF4, FNBP1L, TBC1D2, TMTC3, COL4A1, LPGAT1, SLC68A1, ELMO1, IGF2R, BCAT2, COA8, DNAJC1, DLX3, AMOTL2, HMOX1, HRH1, HLA-DRB5, SKIDA1, ACKR3, CCR7, NR6A1, HK1, HLA-E, UQCRH, NR2F2, LRRC32, TFAP2C, ENO1, PSG4, SSR2, SMTNL2, UBC, EPAS1, UGCG, YWHAH, ZBTB10, FKBP1A, PPP2R5A, SGPL1, CTSB, TIAM1, TFAP2A, MYH9, ZNF277, GSTO1, CIZ1, ATF3, KRT18, COL4A2, B4GALT1, ANKRD6, S100A13, VTCN1, SOX4, LY6E, RIN3, GJA1, SLC16A1, IER3, CYP2F1
Column: mmc2.xlsx-Markers_TE_subclusters_vs_Rest-Markers_of_each_of_the_trophectoderm_subclusters_vs_the_rest_Only_those_with_avg_log2FC_0_25_and_p_val_adj_0_05_are_kept
Caption: population which we named epi-cluster 0–3. A comparison of the DEGs from this cluster (**Table S1**)  Table S1. Marker genes and overrepresentation analyses results for the scRNA-seq clusters

Genes (948): TPT1, RNF11, HIC2, UBE2J1, UBR5, BHLHE40, RIPOR2, S100A13, VEGFA, GREM2, GREB1L, S100A10, EIF2B2, SDC1, TMEM154, EZR, B4GALT1, CALD1, TEAD3, EMILIN2, ASXL1, MACROH2A1, SGPL1, RBM47, CTSL, LCP1, TNIP2, FBXO32, SEPTIN6, FNBP1L, BRD4, PICALM, CALM2, CYB5R1, UTRN, C1orf115, PPP2R5A, ASGR1, TPM1, UBC, AMHR2, LRIG3, TLE3, CITED4, LAMC1, KLF3, FNIP2, EGLN3, ZNF114, ZNF765, STK17B, MGST3, MAST4, PRRC2C, IER5, PPFIBP2, DNAJC1, ST6GALNAC1, CLEC1A, MXRA7, SESN2, ASAP2, SEPTIN8, RASSF8, MAP7D1, SLC35D2, PWWP2B, UBE2E3, TBX3, SEMA6A, REV3L, SH3BP4, SRD5A3, MPC1, CTNND1, ABLIM2, RYBP, MCFD2, PLAAT3, KAT5, LYPD5, FERMT2, KIFAP3, AP2S1, BRI3, FTH1, MFSD2A, SHTN1, FMNL1, ZNF385A, COLEC12, ERRFI1, OSBPL9, KPNA1, IGDCC3, UBE2R2, MANEA, TINCR, TMPRSS11E, BMP7, LHFPL2, IL6ST, GNG5, NUPR1, CAMK2N1, TFPI, MBNL2, BCAT2, GABARAP, BZW2, PALLD, SLC7A8, COMMD7, PURA, WWTR1, IRX4, RHOBTB1, DHRS7, FAM43A, CCNI, CDX1, ISL1, MICALL2, TPPP3, PLD3, LAMA1, CUX1, EPB41L3, ECI2, SPON2, MAML3, CAST, CEBPD, AMDHD2, HAND1, SLC13A4, TIMP2, PLA2G15, OVOL1, ZCCHC8, ARHGAP29, FRMD4B, SNX2, SEPTIN7, NDFIP1, TET2, RORA, AHNAK, TET3, CCNG2, PLEKHG3, GATA3, PTPRF, CLDN4, BMPR2, PRKRA, HPGD, CYP3A5, HSPG2, KRAS, MYLIP, METRNL, PMEL, SPTBN1, CTSB, PXDC1, CD63, FDX1, MYO10, SLC68A1, YY1AP1, ECHDC2, DAB2, RDX, CDC42, NUCB2, RUNX1, PABPC1, RNF24, NOTUM, BRD2, RBCK1, SQSTM1, IGSF3, GRHPR, XAGE2, LMBRD1, COL6A1, ADAM9, CTSZ, AMOT, KCNN4, GLUL, SIAH2, DGKD, HEXIM1, SOX4, JUND, DEPDC5, RHOU, PARVA, FAM177A1, CDX2, TSPAN15, LHFPL6, SPINT1, FAM184A, PHLDB3, TUT7, NAALAD2, FTL, GNB1, ODC1, HNRNPR, FEZ1, RTL8C, RAB32, YWHAZ, FLOT2, KLF10, ID2, USP18, KAT14, AGAP3, SEMA7A, HDHD3, FADS3, SERPINB6, PDGFRA, SLK, UQCRH, GNA12, MAGED1, GPRC5A, UBALD2, ECHS1, RPS20, SMAD7, CAPN2, YTHDF2, FIGNL2, ERVV-2, CNDP2, RAB25, APLP2, CSRP1, EIF1, TRPM7, LRRC1, AFF4, FIP1L1, ADTRP, ARID3A, FGFR1, BCL2L2, CTSV, WNT11, SSR2, KANK4, NAV1, TFF1, LMNA, S100A6, S100A16, FSCN1, TBC1D1, AXIN2, SARS1, FHIP1B, FOSL2, IGF2R, RTN4, NECTIN4, IGSF10, GAST, SUPT4H1, PFKP, GPR157, SLC7A4, RGS16, RGL2, WLS, CDC42SE1, PTOV1, PTN, TMSB10, RAB11FIP4, ERV3-1, MYH10, CAPN3, IGF2BP1, VAPA, DSC2, GSK3B, DOK4, BTG2, FUCA2, NBDY, MTUS1, NSD3, TMEM181, SOCS1, P4HB, ARHGDIA, TENM3, CEBPG, SEC11A, NUAK2, MRGPRX1, UBE2B, AMOTL2, PALM, CORO1B, HK1, TFRC, ARHGAP30, MUC15, CCDC71L, YWHAH, ACTR2, FAM131A, ZC2HC1C, ZNF703, TSC22D1, SELENOP, ITM2B, PGF, SLC3A2, ABHD11, CHMP4A, EHD4, GAB2, ATP2B1, ARL4C, CAP1, TMEM247, SIRAL1, HSPB8, SPSB1, MED12L, SHMT1, ZNRF2, SDC4, PHC2, SKAP2, RHOBTB3, ABCA5, CHD3, RAMP1, CRTC3, MGST2, YAP1, GNAI3, CNNM4, RAB17, RGL1, KALRN, STX3, FOLR1, ENAH, SMTNL2, NFKBIE, GPC1, FRMD4A, TLE1, ZNF277, BAIAP2L1, GNPDA1, FOXK1, FURIN, PSG4, GRHL1, SP3, PTTG1IP, DUSP5, CLMP, NKAIN4, FOXO6, CDK2AP2, SEMA4C, CIZ1, FAM89B, MSI2, ACO1, MYL12A, DLX5, SMS, LOC441239, FYB1, MTMR7, NID1, INAVA, BTBD10, ABCG2, TAGLN2, PRR5, MYH9, TGFB1, MMP2, RAB11A, IL1R1, MVP, TBC1D2, HBP1, MYOF, ERVV-1, NEDD4L, PDIA3, LYN, NR2F2, IL36RN, CYP19A1, SYNJ2, ANXA3, STS, RIN3, CADM1, EPAS1, ANXA1, SH2D4A, ANKRD6, PATJ, DUOXA1, UGCG, SNX5, SNX9, IER3, SCD, ATP5PB, AP5B1, GATA2, ZBTB10, BCORL1, STK40, SSBP3, EFNB2, EEA1, FGD6, KHDRBS3, SERPINE1, FBLN1, MAFF, SH3KBP1, DYNLRB1, NAXE, USP3, WNT6, ZNF697, ARHGAP8, LAMP2, DYSF, PCLAF, RHEB, VTCN1, MIDN, PPP1CB, CYP11A1, TGM1, PSAP, TCEAL9, NLRP2, NOS2, NRP2, ATP6V1C2, CREB3L2, PABIR3, CRYBG2, CEBPA, ENC1, HAS2, TCAIM, PLAAT5, RAB8B, TFEB, PLEKHF1, GNB4, SLC25A37, YPEL5, MTMR10, FOXI3, PPP1R18, STRA6, CD99, NICOL1, MOB3B, TPR, SGPP1, PGM1, NPC2, TINAGL1, VGLL1, GAPDH, SMDT1, STON2, FUT8, HLA-DRB5, WFDC2, CDYL, KRT23, COBLL1, HMGN1, RIMKLB, AIF1L, GLDN, PLPP3, MID1, NET1, SLC9A6, TMTC3, FGF22, LRRFIP1, MPZL1, CRIM1, SCN8A, PRTG, FST, WIPF1, TXNIP, MARCKS, LYPD3, CCKBR, LMX1B, IFRD1, SMG6, FAM107B, PLSCR1, AVPI1, DNASE1L3, NFYA, ITGB1, SLC38A1, ATP6V0D2, KRT8, RALBP1, GADD45A, LPGAT1, FRRS1, SKIDA1, H3-3B, FHL2, PPY, KCNE3, RAB2A, WSB1, SIL1, NENF, PLEKHO2, PIK3C2A, ANPEP, GGT5, LY6G6C, ARPC5, GSTO1, PTPN21, COL1A1, FAM110A, SMIM10L1, CLIC3, SLC22A11, MPP1, PGCKA1, ZFP36L1, PFKFB4, BTG1, DLX3, RAB31, SLC2A1, RPL21, NABP1, ADAMTS1, ZNF503, OS9, RFK, SMIM13, BASP1, TREM1, CAMK2D, TMEM51, ASAP1, GADD45G, KIAA1549, COL4A2, WIPI1, JUP, KLF4, LAMB1, ACKR3, UST, GSTP1, TGFBR2, COL4A1, ZNRF1, CST3, PHOSPHO1, PLXNA2, SH2B2, VCPKMT, MCUR1, MARK2, SLC25A6, PRKCH, SLC38A6, SH3BP5, AQP3, DNMT3B, SCPEP1, PGRMC2, TNFAIP8, PRR15, HRH1, SLC30A2, NCCRP1, SULT2A1, TNFAIP3, KSR1, RPL27A, PKP2, PHACTR1, KHDRBS1, NPTX1, MLLT1, WWC3, GATA6, GRHL2, HSD11B2, EHD1, ARRDC3, DAXX, ANKFN1, FZR1, CDKN1C, SACK1F, ZNF292, CCR7, SYNE2, CA5B, NR6A1, MAP3K8, CHD7, SOWAHA, ALAS1, FAM89A, IDH1, EIF4G2, L3MBTL3, CYP2F1, CPSF4, LRRC32, CAPN1, S1PR2, ZNF706, VASP, SFXN1, ENO1, EIF3H, TDRP, CBLB, TOP1, USP15, FLRT3, RNASE1, KRT7, VGLL4, NUP50, SLC6A19, GNG10, DYNLL2, GSN, SIRT7, SPATA13, ELMO1, CD164, PLOD2, PKIB, ZFHX3, CSNK1A1, P2RY6, AOPEP, SLC1A3, CCNT2, FKBP1A, SPPL2A, MAGI3, AAK1, OLR1, SVIL, DNAJC15, MBNL3, PAPOLA, EPCAM, GJA1, ATP5F1E, CYRIA, TNFAIP2, PHKG2, GABRE, ABHD6, SMAGP, RALGAPA2, KRT19, HAPLN1, ORMDL2, TSC22D2, PARP14, TIMP3, CSRNP2, LURAP1L, B4GALNT3, NPB, MFSD12, TSPAN14, MXRA8, SH3BGRL3, ACKR2, RHOV, COA8, FBXO11, BAG3, CDC42EP4, TP73, CDC42EP1, HACD2, ZNF750, OSBPL11, LYPD6B, LAMP1, MTARC2, GRAMD2B, EPSTI1, SEPTIN9, ALDH7A1, AFDN, ULK1, RAC1, DOC2B, BATF, ERVFRD-1, RAB5C, TCF4, PEAK1, EEF1D, DHX58, S100P, DLG5, CLMB, FAM20A, ANG, PHLDA1, ERBIN, IGFBP7, PIP4K2A, RPS14, CD55, VAMP3, ACTG1, LLGL2, PLIN2, ITPRIPL2, EFNA4, HLA-E, SOCS3, ZNF165, SP6, ADGRL3, GOLGA7, LGALS16, FGF18, NRIP1, NIBAN2, SLC40A1, GRHL3, DOCK4, NCOA3, MAX, TEAD1, CGA, CD151, PTK7, DRAM2, SRA1, LATS2, S100A11, DCAF6, TPM4, RAB11FIP1, ARHGAP24, PTP4A2, CSTA, RARRES1, ERVW-1, SERPINB9, HMOX1, DLGAP4, TMEM265, TYRO3, TIPARP, TUSC3, ADGRG1, HSD17B11, PIK3R1, ST8SIA4, LDHB, GIP, NUFIP2, C1orf21, TCF7L2, LRP2, TFAP2C, SPATS2L, CCNE1, IGFBP3, TFAP2A, COX20, MXD1, BIN1, CHMP4C, CLDN7, CAPN6, SLC7A2, ACADVL, CEPT1, GSTK1, CES1, TMEM65, ANKRD39, NRP1, CTTNBP2, ADM, MAP4K4, TWIST1, PGC, KIAA1217, RAB14, PLAAT4, TBCA, AIMP2, NAV2, AKAP17A, SLC19A2, PPFIA1, IFI6, TMPRSS4, HAP1, ANP32B, TGFBR3, RNASEK, FABP5, TMEM40, GCM1, L1TD1, SLC16A1, CD24, TMEM54, STARD10, ATOSA, RAPGEF2, OST4, ATF7IP2, TRPV2, CDH1, BIN2, PON2, EVA1B, MYL12B, CPM, SLC12A3, ABTB2, ARF6, CTNNB1, RAB3IL1, EIF4G1, GSE1, SLC4A2, GUK1, PTBP3, PDCD4, HTRA4, HCAR2, C1QTNF6, IQGAP1, SRM, EIF2AK1, BCAR3, MESD, PPIB, CTSH, WASF2, TACC1, EMP2, ENDOU, ARPC2, CSF3R, ZNF91, PLPP1, TIAM1, HNRNPF, B3GNT2, RHOC, DEFB1, RGS3, LY6E, DLC1, GLRX, CLIP1, COMMD8, OPTN, MRPS15, RRAGC, REEP1, RASAL2, AKAP13, CLTA, CSAD, EFHD2, PPM1B, KRT18, MSX2, S100A14, RAP1A, ATP6V0C, ATF3, COMT, SLC2A3, TMEM52B, PALM2AKAP2, EFNA1, TYMP, KLF6, MRPL40, ETFA, GDI2, HSD17B1, GSTA4, PPFIBP1, LRRC61, RANBP10, FARP1, UBE2F, PID1, NKD2, CDKN1A, CHMP2A, SLCO4A1, HERPUD1, SERINC2, NR2F6, CITED2, ANO1
Column: mmc2.xlsx-Markers_TE_subclusters_vs_Rest-Unnamed_10
Caption: population which we named epi-cluster 0–3. A comparison of the DEGs from this cluster (**Table S1**)  Table S1. Marker genes and overrepresentation analyses results for the scRNA-seq clusters

Genes (377): GAST, SLC13A4, FABP5, SNX5, RPS5, NFKB2, ZNF703, PLD3, ERBB3, PAPOLA, NAV2, MTARC2, AURKB, UBA52, NIBAN2, SSBP1, EGLN3, IGSF10, PLEKHO2, PPM1B, TMEM160, ADGRG1, EIF4G2, HEXIM1, CYP11A1, GLRX, ZNF765, RGS3, BATF, TRPM7, ATF3, ALPG, HERPUD1, RORA, RPS2, CEBPG, CENPA, FZR1, NUPR1, YTHDF2, PPP1CB, GATA2, ZNF600, RIN3, NFKBIE, CLIP1, RPS17, SP6, FHIP1B, TMPRSS4, ATP1A3, FAM107B, RPL18A, MXRA8, MXD1, AMHR2, SLC25A6, ARHGAP8, MDFI, TYRO3, SPSB1, MFSD2A, MED12L, VCPKMT, NMU, MOB3B, HAP1, RASAL2, SLC3A2, KRT23, TINCR, SGK1, MND1, ZBTB10, RPS15, RIMKLB, ODC1, TIPARP, WLS, MPP1, PRR5, HDAC5, RPS23, NECTIN4, TOMM40, CGA, HMMR, CPSF4, ERVFRD-1, UBALD2, TP73, HMOX1, GREM2, DPPA5, FAM110A, PHKG2, UST, RPS9, SH3KBP1, SLC68A1, MYL12A, MUC15, AFF4, TPPP3, YY1AP1, KALRN, SLC38A1, PABPC1, SLC66A2, TBX3, PRDX4, PRR13, EEA1, ID4, MIDN, TFEB, WNT6, TINAGL1, RPS3A, MRPS12, HNRNPF, MARK2, NME4, EIF4G1, NKAIN4, GRAMD2B, RHOBTB1, RPL27A, CBLB, MZT2B, DEPDC5, ARID3A, RAB11A, SLC2A3, QPRT, NPB, FURIN, COL4A1, KIF22, GLDN, PEAK1, RPS7, GOLGA7, ANO1, ARHGAP24, PXDN, EIF3K, CLEC1A, ZCCHC8, CCNT2, RAPGEF2, PTPRF, NDUFB7, PDCD2, UQCRH, CSRNP2, TGFB1, ALDH3A2, RPL10A, RAB11FIP1, CPM, ZNF706, NOS2, AKAP17A, RPS14, LATS2, GFPT2, COL4A2, RAMP1, RPL8, RAB3IL1, EPCAM, CHCHD2, RPL35A, RPL15, IFRD1, FBLN1, EFHD2, H3-3B, ARF6, MSX2, TOP1, RAN, SYNJ2, PHLDB3, TAF4B, PHB1, SH2D4A, FRMD4B, S100A16, KANK4, HIC2, CDKN1C, SDC1, SUCLG1, SELENOP, CNNM4, TUBB2B, RPS25, KHDC1L, TIMP2, DPPA3, TPM1, ID2, SLC40A1, NAXE, RPL7, OSBPL11, TRPV2, REEP1, LDHB, HLA-F, ATP1B1, PSAP, RHOU, LYPD5, VTCN1, RRAGC, TMEM265, APOC1, FOXO6, CCKBR, HSD11B2, DNMT3L, GPC1, OVOL1, PPY, RPL26, KLF3, RGL2, GIP, SH3BP4, ATG3, NXN, PHB2, RAD51, TMPRSS11E, MYH10, HSPB8, PIK3C2A, HSD17B1, CDC42SE1, SPTBN1, UBE2B, ATOSA, PGF, CCNE1, TCL1B, TDRP, VEGFB, S100A13, RPS3, ABLIM2, TET2, TFAP2C, SERPINB9, TUBA1C, ENC1, PLEKHF1, MYBL2, ATAD3B, SOCS1, NUCKS1, EIF2AK1, HAND1, WSB1, CYP19A1, TIAM1, KLF10, TNIP2, ZFP36L1, FHDC1, ERBIN, RPSA, PSME4, ATP5F1A, KRT19, HSPG2, ERVW-1, MTMR10, CDC42EP1, ST8SIA4, MTDH, METRNL, BTG1, FRMD4A, FGF18, IL36RN, SRM, PDLIM2, SEMA7A, ZNF114, PPFIA1, LYN, SLC7A8, ISOC2, VEGFA, IRX4, UBR5, RPL14, MLLT1, DNASE1L3, TRIM38, CSNK1A1, FGF22, VASP, DAXX, GATA3, MYO10, PRKCH, PGRMC2, KLF4, MRPL18, GSK3B, LGALS16, GADD45G, TUT7, SH2B2, YWHAZ, SYNE2, FOXI3, SCGB3A2, GRHL1, S100A11, MPC1, TEAD3, CYRIA, MYL12B, CDC20, NUDC, DYSF, RPS12, SLC7A4, LY6G6C, AGL, RPL11, TPX2, NPM1, PDCL2, NASP, RPL21, TUBB4A, S100P, STK40, TNFAIP3, ALAS1, MTUS1, ERVV-1, PLA2G15, DKC1, TYMP, RYBP, TNFAIP2, TRIM28, DUOXA1, GCM1, RDX, AHNAK, RNF11, PRDX5, NLRP7, LAMA1, MAP3K8, HOPX, RPL37A, AK4, CTSL, RFWD3, YWHAH, PRDX1, MIF, PALLD, PTMA, RPL23, RPS27A, CENPU, MAFF
Column: mmc2.xlsx-Markers_between_TE_clusters-Markers_of_each_of_the_trophectoderm_subclusters_against_the_other_two_subclusters_Only_those_with_avg_log2FC_0_25_and_p_val_adj_0_05_are_kept; mmc2.xlsx-Markers_between_TE_clusters-Unnamed_10
Caption: population which we named epi-cluster 0–3. A comparison of the DEGs from this cluster (**Table S1**)  Table S1. Marker genes and overrepresentation analyses results for the scRNA-seq clusters

Genes (270): QPRT, SEPTIN2, SF3B6, MYL6, ID4, ARID3A, MTDH, EIF4EBP1, SP6, CCNE1, STK40, YTHDF2, RYBP, KLF4, MAGED2, HINT1, IDH1, ANXA3, MLLT1, CLIP1, TUBA1C, RPL31, SGK1, EPCAM, SPTBN1, GNG5, HSD17B1, PPP1R14B, RDX, LDHB, ATP5F1D, PRR13, PLOD2, PFN1, HSD11B2, FRMD4B, ENO1, SLC13A4, TEAD3, SELENOP, ST8SIA4, UQCRH, CNNM4, PKP2, SOCS1, ARF6, PPA1, CPM, MPP1, CD24, SH3BP4, BTG1, SPSB1, AMHR2, PGF, CALM2, YY1AP1, TMEM9, PRMT1, CLDN7, GREM2, MXD1, TMSB4X, TPM1, RBMX, HIC2, HAPLN1, RAD50, PARK7, MEAF6, CHCHD10, HMOX1, GLDN, MRPS26, TGFB1, MAFF, NECTIN4, PLD3, BIN1, SYNJ2, OLA1, FOXI3, ZNF765, TNFAIP2, NUCLEOLIN, RAB11A, DYSF, ARPC5, UST, SERPINB9, ATAD3A, NDUFA13, TAGLN2, SMS, YBX1, SH2D4A, GIP, PPY, WSB1, SLC68A1, CYP19A1, TPPP3, GATA2, PGD, TIMM13, VCPKMT, LAPTM4B, RPS9, BBLN, ATP1A3, KANK4, NEDD8, RASAL2, GSTK1, UBE2B, TBX3, MSX2, ERVW-1, DENR, PPM1B, GOLGA7, TP73, MARK2, MPG, NME2, COPRS, S100A10, GSTO1, TXN, TKT, ETFB, GCM1, PPP1CB, SEMA7A, GRHPR, IFRD1, FHIP1B, TIPARP, LATS2, MRPL41, SRM, FRMD4A, GAST, MGST3, VEGFA, ERVFRD-1, EIF4G1, H3-3B, CEBPG, CYP11A1, RPL36AL, GADD45GIP1, RHOU, NFKBIE, RAB11FIP1, COX7C, PAPOLA, LGALS16, PGRMC2, CGA, LDHA, NOS2, ZNF600, ATP5F1C, ARL2, MESD, SLC40A1, HSPB8, KLF3, SLC3A2, PGK1, TINCR, PRDX2, TOP1, FGF22, TMEM265, MSH6, MUC15, MOB3B, YBX3, ANO1, ECHS1, PMAIP1, S100A13, RAB3IL1, IRX4, SUGT1, CDC42EP1, PHB1, ALKBH7, RRAGC, KRT23, SLC7A8, LARP1, KRT19, ERVV-1, CCT3, HSPD1, SLC2A3, FHDC1, VDAC1, KLF10, DAXX, GADD45G, AKAP17A, SLK, MZT2B, GCSH, PRDX3, MTMR10, LRP2, HEXIM1, NAP1L4, PEBP1, GRHL1, PHKG2, YWHAZ, CTSL, LY6G6C, CBLB, GPC1, NDUFS8, TBCB, NUPR1, TCL1B, TRPM7, RPL3, TFAP2C, TMEM147, SERBP1, HAND1, RAPGEF2, PPIA, ZNF114, PKP3, OVOL1, SH2B2, ITGB1, HAP1, KALRN, FOXO6, SPARC, TXNL4A, PRDX4, EEA1, NUCKS1, UBALD2, GSK3B, SDC1, PALLD, NPB, KRAS, PRXL2A, PRR5, CDC42SE1, PHLDB3, OSBPL11, TIAM1, GRAMD2B, LYN, CSNK1A1, PLEKHO2, RGL2, PABPC1, SRPK1, ATP5F1E, APRT, TDRP, SRP14, FAM110A
Column: mmc2.xlsx-Markers_Early_vs_Mature_TE-Markers_of_early_trophectoderm_5_1_vs_mature_TE_5_2_Only_those_with_avg_log2FC_0_25_and_p_val_adj_0_05_are_kept; mmc2.xlsx-Markers_Early_vs_Mature_TE-Unnamed_10
Caption: population which we named epi-cluster 0–3. A comparison of the DEGs from this cluster (**Table S1**)  Table S1. Marker genes and overrepresentation analyses results for the scRNA-seq clusters

Paper: PMC9860119 (part 2 of 2)
